Source: Rummagene, which extracts columns of genes from supplementary tables. Genes are given as human symbols even where the study used another organism, and not in the table's order.

Genes (37): CDH11 CDX2 CNTNAP2 DCC ELF3 EPHA3 EPHA7 ERBB4 ETV1 FAT3 FAT4 FCRL4 FOXR1 GPC3 HLF HOXA11 HOXA13 IL2 LRIG3 LRP1B MUC4 MYH11 NKX2-1 PDGFRA POU5F1 PREX2 PTPN13 RET RGS7 SMO SOX2 SSX1 TERT TLX1 TLX3 TSHR WNK2
Column: 13073_2024_1331_MOESM18_ESM.csv--GeneSymbol

Paper: PMC11103968 (part 3 of 3)
